Paper: PMC4618646
Gene lists read by software from the paper's tables and supplementary files (Rummagene). Names were converted to human gene symbols, whatever the organism studied; row order is not kept.

Column: prp20003-e00175-sd1.docx-2-Kinase_gene_symbol
Caption: R406 solubility in a range of buffers.Table S2. Full in vitro pharmacological profile of R406.Table S3. Full in vitro kinase profile of R406
Genes (374): AAK1, ABL1, ABL2, ACVR1, ACVR1B, ACVR2A, ACVR2B, ACVRL1, AKT1, AKT2, AKT3, ALK, ANKK1, AURKA, AURKB, AURKC, AXL, BLK, BMP2K, BMPR1A, BMPR1B, BMPR2, BMX, BRAF, BRSK1, BRSK2, BTK, CAMK1, CAMK1D, CAMK1G, CAMK2A, CAMK2B, CAMK2D, CAMK2G, CAMK4, CAMKK1, CAMKK2, CASK, CDC42BPA, CDC42BPB, CDC42BPG, CDK11A, CDK11B, CDK13, CDK14, CDK15, CDK16, CDK17, CDK18, CDK19, CDK2, CDK3, CDK4, CDK5, CDK7, CDK8, CDK9, CDKL1, CDKL2, CDKL3, CDKL5, CHEK1, CHEK2, CHUK, CILK1, CIT, CLK1, CLK2, CLK3, CLK4, COQ8A, COQ8B, CSF1R, CSK, CSNK1A1, CSNK1A1L, CSNK1D, CSNK1E, CSNK1G1, CSNK1G2, CSNK1G3, CSNK2A1, CSNK2A2, DAPK1, DAPK2, DAPK3, DCLK1, DCLK2, DCLK3, DDR1, DDR2, DMPK, DSTYK, DYRK1A, DYRK1B, DYRK2, EGFR, EIF2AK1, EIF2AK2, EIF2AK4, EPHA1, EPHA2, EPHA3, EPHA4, EPHA5, EPHA6, EPHA7, EPHA8, EPHB1, EPHB2, EPHB3, EPHB4, EPHB6, ERBB2, ERBB3, ERBB4, ERN1, FER, FES, FGFR1, FGFR2, FGFR3, FGFR4, FGR, FLT1, FLT3, FLT4, FRK, FYN, GAK, GRK1, GRK4, GRK7, GSK3A, GSK3B, HCK, HIPK1, HIPK2, HIPK3, HIPK4, HUNK, IGF1R, IKBKB, IKBKE, INSR, INSRR, IRAK1, IRAK3, IRAK4, ITK, JAK1, JAK2, JAK3, KDR, KIT, LATS1, LATS2, LCK, LIMK1, LIMK2, LRRK2, LTK, LYN, MAK, MAP2K1, MAP2K2, MAP2K3, MAP2K4, MAP2K5, MAP2K6, MAP2K7, MAP3K1, MAP3K10, MAP3K11, MAP3K12, MAP3K13, MAP3K15, MAP3K19, MAP3K2, MAP3K20, MAP3K3, MAP3K4, MAP3K5, MAP3K6, MAP3K7, MAP3K9, MAP4K1, MAP4K2, MAP4K3, MAP4K4, MAP4K5, MAPK1, MAPK10, MAPK11, MAPK12, MAPK13, MAPK14, MAPK15, MAPK3, MAPK4, MAPK6, MAPK7, MAPK8, MAPK9, MAPKAPK2, MAPKAPK5, MARK1, MARK2, MARK3, MARK4, MAST1, MATK, MELK, MERTK, MET, MINK1, MKNK1, MKNK2, MST1R, MTOR, MUSK, MYLK, MYLK2, MYLK3, MYLK4, MYO3A, MYO3B, NEK1, NEK11, NEK2, NEK3, NEK4, NEK5, NEK6, NEK7, NEK9, NLK, NTRK1, NTRK2, NTRK3, NUAK1, NUAK2, OXSR1, PAK1, PAK2, PAK3, PAK4, PAK5, PAK6, PDGFRA, PDGFRB, PDPK1, PHKG1, PHKG2, PI4KB, PIK3C2B, PIK3C2G, PIK3CA, PIK3CD, PIK3CG, PIM1, PIM2, PIM3, PIP4K2B, PIP4K2C, PIP5K1A, PIP5K1C, PKMYT1, PKN1, PKN2, PLK1, PLK2, PLK3, PLK4, PRKAA1, PRKAA2, PRKACA, PRKACB, PRKCB, PRKCD, PRKCE, PRKCG, PRKCH, PRKCI, PRKCQ, PRKD1, PRKD2, PRKD3, PRKG1, PRKG2, PRKX, PRP4K, PTK2, PTK2B, PTK6, RAF1, RET, RIOK1, RIOK2, RIOK3, RIPK1, RIPK2, RIPK4, ROCK1, ROCK2, ROS1, RPS6KA1, RPS6KA2, RPS6KA3, RPS6KA4, RPS6KA5, RPS6KA6, RPS6KB1, SBK1, SGK3, SIK1, SIK2, SLK, SNRK, SRC, SRMS, SRPK1, SRPK2, SRPK3, STK10, STK11, STK16, STK17A, STK17B, STK24, STK25, STK26, STK3, STK32A, STK32B, STK32C, STK33, STK35, STK36, STK38, STK38L, STK39, STK4, SYK, TAOK1, TAOK2, TAOK3, TBK1, TEC, TEK, TESK1, TGFBR1, TGFBR2, TIE1, TLK1, TLK2, TNIK, TNK1, TNK2, TNNI3K, TRPM6, TSSK1B, TTK, TXK, TYK2, TYRO3, ULK1, ULK2, ULK3, VRK2, WEE1, WEE2, YES1, ZAP70

Column: prp20003-e00175-sd1.docx-2-KINOMEscan_identifier
Caption: R406 solubility in a range of buffers.Table S2. Full in vitro pharmacological profile of R406.Table S3. Full in vitro kinase profile of R406
Genes (343): AAK1, ABL2, ACVR1, ACVR1B, ACVR2A, ACVR2B, ACVRL1, AKT1, AKT2, AKT3, ALK, ANKK1, AURKA, AURKB, AURKC, AXL, BLK, BMP2K, BMPR1A, BMPR1B, BMPR2, BMX, BRAF, BRSK1, BRSK2, BTK, CAMK1, CAMK1D, CAMK1G, CAMK2A, CAMK2B, CAMK2D, CAMK2G, CAMK4, CAMKK1, CAMKK2, CASK, CDC42BPA, CDC42BPB, CDC42BPG, CDK11A, CDK11B, CDK13, CDK14, CDK15, CDK16, CDK17, CDK18, CDK2, CDK3, CDK5, CDK7, CDK8, CDK9, CDKL1, CDKL2, CDKL3, CDKL5, CHEK1, CHEK2, CHUK, CILK1, CIT, CLK1, CLK2, CLK3, CLK4, COQ8A, COQ8B, CSF1R, CSK, CSNK1A1, CSNK1A1L, CSNK1D, CSNK1E, CSNK1G1, CSNK1G2, CSNK1G3, CSNK2A1, CSNK2A2, DAPK1, DAPK2, DAPK3, DCLK1, DCLK2, DCLK3, DDR1, DDR2, DMPK, DSTYK, DYRK1A, DYRK1B, DYRK2, EGFR, EIF2AK1, EIF2AK2, EPHA1, EPHA2, EPHA3, EPHA4, EPHA5, EPHA6, EPHA7, EPHA8, EPHB1, EPHB2, EPHB3, EPHB4, EPHB6, ERBB2, ERBB3, ERBB4, ERN1, FER, FES, FGFR1, FGFR2, FGFR3, FGFR4, FGR, FLT1, FLT3, FLT4, FRK, FYN, GAK, GRK1, GRK4, GRK7, GSK3A, GSK3B, HCK, HIPK1, HIPK2, HIPK3, HIPK4, HUNK, IGF1R, IKBKB, IKBKE, INSR, INSRR, IRAK1, IRAK3, IRAK4, ITK, KDR, KIT, LATS1, LATS2, LCK, LIMK1, LIMK2, LRRK2, LTK, LYN, MAK, MAP2K1, MAP2K2, MAP2K3, MAP2K4, MAP2K5, MAP2K6, MAP2K7, MAP3K1, MAP3K10, MAP3K11, MAP3K13, MAP3K15, MAP3K19, MAP3K2, MAP3K20, MAP3K3, MAP3K4, MAP3K5, MAP3K6, MAP3K9, MAP4K1, MAP4K2, MAP4K3, MAP4K4, MAP4K5, MAPK1, MAPK10, MAPK15, MAPK3, MAPK7, MAPK8, MAPK9, MAPKAPK2, MAPKAPK5, MARK1, MARK2, MARK3, MARK4, MAST1, MATK, MELK, MERTK, MET, MINK1, MKNK1, MKNK2, MST1, MST1R, MTOR, MUSK, MYLK, MYLK2, MYLK4, MYO3A, MYO3B, NEK1, NEK11, NEK2, NEK3, NEK4, NEK5, NEK6, NEK7, NEK9, NIM1K, NLK, NTRK1, NTRK2, NTRK3, NUAK1, NUAK2, OSR1, PAK1, PAK2, PAK3, PAK4, PAK5, PAK6, PDGFRA, PDGFRB, PDPK1, PHKG1, PHKG2, PI4KB, PIK3C2B, PIK3C2G, PIK3CA, PIK3CD, PIK3CG, PIM1, PIM2, PIM3, PIP4K2B, PIP4K2C, PIP5K1A, PIP5K1C, PKMYT1, PKN1, PKN2, PLK1, PLK2, PLK3, PLK4, PRKCD, PRKCE, PRKCH, PRKCI, PRKCQ, PRKD1, PRKD2, PRKD3, PRKG1, PRKG2, PRKX, PTK2, PTK2B, PTK6, RAF1, RET, RIOK1, RIOK2, RIOK3, RIPK1, RIPK2, RIPK4, ROCK1, ROCK2, ROS1, RPS6KB1, SBK1, SGK3, SIK2, SIK3, SLK, SNRK, SRC, SRMS, SRPK1, SRPK2, SRPK3, STK10, STK11, STK16, STK17A, STK17B, STK24, STK25, STK26, STK3, STK32A, STK32B, STK32C, STK33, STK35, STK36, STK38L, STK39, SYK, TAOK1, TAOK2, TAOK3, TBK1, TEC, TEK, TESK1, TGFBR1, TGFBR2, TIE1, TLK1, TLK2, TNIK, TNK1, TNK2, TNNI3K, TRPM6, TSSK1B, TTK, TXK, TYRO3, ULK1, ULK2, ULK3, VRK2, WEE1, WEE2, ZAP70

Column: prp20003-e00175-sd1.docx-2-Target_symbol_for_x-axis_in_Figure_1_2
Caption: R406 solubility in a range of buffers.Table S2. Full in vitro pharmacological profile of R406.Table S3. Full in vitro kinase profile of R406
Genes (368): AAK1, ABL1, ABL2, ACVR1, ACVR1B, ACVR2A, ACVR2B, ACVRL1, AKT1, AKT2, AKT3, ALK, ANKK1, AURKA, AURKB, AURKC, AXL, BLK, BMP2K, BMPR1A, BMPR1B, BMPR2, BMX, BRAF, BRSK1, BRSK2, BTK, CAMK1, CAMK1D, CAMK1G, CAMK2A, CAMK2B, CAMK2D, CAMK2G, CAMK4, CAMKK1, CAMKK2, CASK, CDC42BPA, CDC42BPB, CDC42BPG, CDK11A, CDK11B, CDK13, CDK14, CDK15, CDK16, CDK17, CDK18, CDK19, CDK2, CDK3, CDK5, CDK7, CDK8, CDK9, CDKL1, CDKL2, CDKL3, CDKL5, CHEK1, CHEK2, CHUK, CILK1, CIT, CLK1, CLK2, CLK3, CLK4, COQ8A, COQ8B, CSF1R, CSK, CSNK1A1, CSNK1A1L, CSNK1D, CSNK1E, CSNK1G1, CSNK1G2, CSNK1G3, CSNK2A1, CSNK2A2, DAPK1, DAPK2, DAPK3, DCLK1, DCLK2, DCLK3, DDR1, DDR2, DMPK, DSTYK, DYRK1A, DYRK1B, DYRK2, EGFR, EIF2AK1, EIF2AK2, EIF2AK4, EPHA1, EPHA2, EPHA3, EPHA4, EPHA5, EPHA6, EPHA7, EPHA8, EPHB1, EPHB2, EPHB3, EPHB4, EPHB6, ERBB2, ERBB3, ERBB4, ERN1, FER, FES, FGFR1, FGFR2, FGFR3, FGFR4, FGR, FLT1, FLT3, FLT4, FRK, FYN, GAK, GRK1, GRK4, GRK7, GSK3A, GSK3B, HCK, HIPK1, HIPK2, HIPK3, HIPK4, HUNK, IGF1R, IKBKB, IKBKE, INSR, INSRR, IRAK1, IRAK3, IRAK4, ITK, JAK1, JAK2, JAK3, KDR, KIT, LATS1, LATS2, LCK, LIMK1, LIMK2, LRRK2, LTK, LYN, MAK, MAP2K1, MAP2K2, MAP2K3, MAP2K4, MAP2K5, MAP2K6, MAP2K7, MAP3K1, MAP3K10, MAP3K11, MAP3K12, MAP3K13, MAP3K15, MAP3K19, MAP3K2, MAP3K20, MAP3K3, MAP3K4, MAP3K5, MAP3K6, MAP3K7, MAP3K9, MAP4K1, MAP4K2, MAP4K3, MAP4K4, MAP4K5, MAPK1, MAPK10, MAPK11, MAPK12, MAPK13, MAPK14, MAPK15, MAPK3, MAPK4, MAPK6, MAPK7, MAPK8, MAPK9, MAPKAPK2, MAPKAPK5, MARK1, MARK2, MARK3, MARK4, MAST1, MATK, MELK, MERTK, MET, MINK1, MKNK1, MKNK2, MST1R, MTOR, MUSK, MYLK, MYLK2, MYLK3, MYLK4, MYO3A, MYO3B, NEK1, NEK11, NEK2, NEK3, NEK4, NEK5, NEK6, NEK7, NEK9, NLK, NTRK1, NTRK2, NTRK3, NUAK1, NUAK2, OXSR1, PAK1, PAK2, PAK3, PAK4, PAK5, PAK6, PDGFRA, PDGFRB, PDPK1, PHKG1, PHKG2, PI4KB, PIK3C2B, PIK3C2G, PIK3CA, PIK3CD, PIK3CG, PIM1, PIM2, PIM3, PIP4K2B, PIP4K2C, PIP5K1A, PIP5K1C, PKMYT1, PKN1, PKN2, PLK1, PLK2, PLK3, PLK4, PRKAA1, PRKAA2, PRKACA, PRKACB, PRKCB, PRKCD, PRKCE, PRKCG, PRKCH, PRKCI, PRKCQ, PRKD1, PRKD2, PRKD3, PRKG1, PRKG2, PRKX, PRP4K, PTK2, PTK2B, PTK6, RAF1, RET, RIOK1, RIOK2, RIOK3, RIPK1, RIPK2, RIPK4, ROCK1, ROCK2, ROS1, RPS6KA3, RPS6KB1, SBK1, SGK3, SIK1, SIK2, SLK, SNRK, SRC, SRMS, SRPK1, SRPK2, SRPK3, STK10, STK11, STK16, STK17A, STK17B, STK24, STK25, STK26, STK3, STK32A, STK32B, STK32C, STK33, STK35, STK36, STK38, STK38L, STK39, STK4, SYK, TAOK1, TAOK2, TAOK3, TBK1, TEC, TEK, TESK1, TGFBR1, TGFBR2, TIE1, TLK1, TLK2, TNIK, TNK1, TNK2, TNNI3K, TRPM6, TSSK1B, TTK, TXK, TYK2, TYRO3, ULK1, ULK2, ULK3, VRK2, WEE1, WEE2, YES1, ZAP70
